Gene lists read by software from the paper's tables and supplementary files (Rummagene). Names were converted to human gene symbols, whatever the organism studied; row order is not kept.

Genes (1457): PNPLA6 SF3B1 FLAD1 EGR1 ASNSD1 ARL6IP4 IRX5 ATP6AP1 IPO5 SECISBP2L PMS2 NR2F6 ETV4 S100A1 LRPAP1 HNRNPM SLC25A39 DVL2 TUBA1C USP5 SLC25A1 PRR16 SLC50A1 HMGB2 ILK PPP2CA ALG13 MAGEL2 EPRS1 ATP11A ZC3H18 ATP13A2 SNTA1 VPS4A PPM1G EXOSC3 SLC39A4 SQLE TMEM128 PRCC FEN1 NFKBIL1 PTPRK MANF PTTG1 MARS1 REPIN1 PSME2 COA6 RTN3 APEX1 DYNC2I2 AHDC1 UQCRFS1 NR1H2 MRPL14 CPLX1 CP PDCD6IP TFR2 ARL1 VPS11 NHP2 TUSC3 NBEAL2 COL1A1 DDR1 SLC4A2 SLC6A8 PTGES2 PTP4A2 DDAH2 SPATS2 PIP5K1C EIF4H PNISR BCLAF1 GPBP1 USF2 LARS1 TACC2 ZFPL1 SEC31A ADNP WAPL SPTLC2 TECR BHLHE40 PTRH2 POLR2B CCHCR1 ATP2A2 COL3A1 ARCN1 TRAFD1 SRSF5 CD2BP2 DHX9 ITPRIPL1 CCNI YDJC AHSA1 STMN3 SART1 ACTC1 R3HDM2 ILRUN SYTL2 DCAF11 CLTC FXR1 ZC3H11A AZI2 E4F1 ATL2 SPARCL1 USP47 BIRC6 KCMF1 FKBP2 LZTR1 CLINT1 PRPF38B THRSP PLEKHH3 B3GAT3 DOHH SF1 TMEM121 JOSD2 TPM1 BUB1B PDK4 VPS51 PPP3CA GBA1 MTSS1 DHX15 CHTF18 LOXL2 TRAM1 PELP1 FIBP NFKBIA SLC35B1 ZNF263 ACO1 ZDHHC3 BOP1 ABHD17A METTL26 MRPL53 THAP7 H1-0 TUBB4A ACTR3 IRF2BPL MYL6 NIBAN2 KAT2A PMPCA GEMIN4 SETD3 RBM47 PCED1A EFNA4 ADAM10 ZBTB22 GATA3 LDHA CCNY ACTN1 SBF1 GNAI2 IRF2BP1 EIF2A TREX1 QRICH1 MRPS24 LHFPL2 CALU ELAC2 FBRSL1 NUDC CEBPB USP33 HNRNPA0 SRP54 TJP3 ADD3 MSN SNRNP35 PCNX3 TMEM106C SENP6 NOS3 PTOV1 PFKP CCT5 SC5D PLOD3 COLGALT1 ANO8 TSC22D2 RALY MMP15 PGRMC1 SSRP1 POLDIP3 TMEM134 ZNF831 TMEM132A ALS2CL MZT2B AAAS NDUFB9 RBP1 RBM5 NCK2 IRX1 CNEP1R1 IRF7 BRD10 RPL10 TRMT112 PCGF2 UBXN1 UQCRQ P4HB PLK1 ADGRB1 SELENOS CHMP4B TERF2IP PLIN2 MRPS34 TM9SF1 RAC3 FAM120A MAFB TSC22D1 CSNK1G2 LARP1 HEXIM1 ETV1 SLC9A1 KIFBP ACAA1 RETREG3 SNRNP200 SDHC CNOT3 PPP1R3C MRPL28 FURIN INHBB CLTA POLR3H PAF1 ARPC4 ATP5IF1 NDUFA6 KDM5C MATCAP1 LYSET TM7SF2 GORASP2 FDFT1 HAGH C1QC DCAF4 CDC42EP4 HNRNPAB TRIM28 RHOU EXOSC4 COPG1 RBP7 GPR108 UBAP2L ARHGEF19 WDR6 NPDC1 CILP HK1 MYBL2 TRIM8 ACBD5 PDIA4 TNNT3 ZBTB7B ZSWIM8 LTBP2 MAPK12 CPD OGDH SDR39U1 ATXN2L STX10 UROD TAB2 MMP14 CLUH ELAPOR1 AGAP3 NMRAL1 CFAP53 EFNA3 SOX10 MORF4L2 B4GALT2 SELENOM TPR ENPP5 EXOC4 TCIM BCS1L UBXN4 BCAT2 CTNND1 NDUFB3 PLXNB1 DPP3 DERL1 IMPDH1 PLEC TFG UBE4A NDUFV1 LAMP2 ZFYVE21 NUCB2 FNBP4 RAB7A DIPK1B TMEM205 MGST1 BCL2L2 GRN ID1 CFL1 NEDD9 AP1M2 TMEM11 PLPP5 RBM15B SEPHS2 TMEM102 MCM5 PHF23 YBX3 ACADVL SRRM2 SCAF11 LENG1 CAMLG PNN ABCA3 PGRMC2 EPHB3 CD151 TMEM60 COQ8A SERINC3 GPS1 FASN GATA2 CDK16 GTF2F1 CENPF FARSA SRSF9 TOR1AIP1 SH2B1 HYOU1 AEBP1 TSC22D4 IP6K2 HSPB1 DUT SFN MRPS35 SCFD1 GABARAP CCDC14 LRRC59 ACTG1 CDV3 CINP CSDE1 YME1L1 ABCA2 MAGED1 SLC35B2 TRHDE TXNIP SNX14 ZNF362 AP1G2 TCN2 UTP14A TLNRD1 GAREM1 SCNN1A EPS8L2 CRYZL1 MPLKIP KCNK5 ERF PUF60 RTF2 FOXRED1 COX7A2L SKAP2 ELOVL1 IRX3 CHPT1 PFDN2 CTNNA1 NAA50 SEC63 LRCH4 RAB5C NAMPT NISCH PMEPA1 WDR24 CUTA USP1 NUP107 NDUFB7 RAD23A SMG1 HGF LAMB2 SAMD1 NUF2 PPP2R1A NAA38 ARFGAP2 SULF2 CIB1 AKT1 CFAP73 FUBP1 DDX55 MRPS2 POLD1 FNBP1L NOL7 CA3 MCL1 KAT5 MXI1 ID3 ANPEP EIF6 GALNT3 UBE2Q1 IMMP1L TOP2A PPP1R9B RTF1 CLEC3B APLP1 ARMCX3 PSMC5 PCK2 IQSEC2 EVA1B GRID1 CCDC106 DAG1 POLR2I ABCA6 SUCLG2 CCDC124 TLCD3B ATP2C1 AURKB NFKB2 BTG3 HSD17B10 NTMT1 SDHD USP48 MARCHF9 CDCA2 TMED3 RBCK1 HNRNPL HDAC7 RHOQ SLMAP C1GALT1C1 COX4I1 TRIM25 LTV1 PRMT1 EIF2B1 SLC25A11 VPS28 BLK BTG1 MCM4 ABCD3 SCFD2 NFYC PRKCSH SEL1L RNF19B LDOC1 TNNI3 PIDD1 KHSRP TRIP12 PCMT1 PPP5C TMEM183A ZNF518A ARAF LRATD1 STK25 MID1IP1 MYG1 DHX36 TRIR DCN PSME1 HDGF DEGS1 GOLPH3 LLGL2 JUND CAPRIN1 INTS1 NDUFV2 HSPB6 HSP90AB1 PPP4C PRPF8 SMARCC2 PPWD1 IGBP1 TSEN54 BAZ1B GPX1 ZFP36L1 CDC50B PABPN1 E2F1 DERPC SREK1 RBM10 CLK1 CDO1 EIF4G3 PSMD8 PARK7 RPN1 KRT8 RRM1 ECHS1 CARMIL2 PDS5A AKAP17A NIF3L1 OS9 USP16 NCDN CHTF8 ACOT12 TSLIG3A TOMM40 THBS1 NUDT2 CLDN3 GPD1 EPHX1 RUVBL2 PRKDC SLC25A3 EZR MST1 SF3B3 NDUFS2 ALDOA SF3B2 RNF26 DDIT4 NRBP1 POSTN SYNCRIP RBM14 LYPLA2 KIF1C PRRC2A GFM2 ADAR ESS2 GTPBP3 GNB2 TKT EMC6 LAMA5 EIF2AK1 PPIF EIF5B LRRC1 FUS TM4SF1 TMUB1 PTPMT1 ZNF768 SF3A2 UBE2D2 BEX3 ADRM1 CAPN15 TRIM68 ATRX SELENOH MDH1 SLC39A1 PSME4 AGTRAP DDOST RAB1B SNX5 SLC12A9 BCL9 DNAJC9 ANO1 SLC12A2 PAN2 POP5 AARS1 SAT2 MOGS ATL3 EIF3J ILF3 HUWE1 CDC50A HID1 MAN2C1 UBQLN2 HSPH1 EIF3A SP3 LUC7L2 SCAP BRD4 CYB561 PSME3 DDX54 ADIPOR1 MEPCE UBAP2 THRAP3 TIMM44 CDK5RAP3 RRAS NHERF1 MKNK2 CBX6 CSTF3 PCNX4 SLC75A1 PTP4A1 CPT1B NT5DC2 MGAT2 PPP1R13L GOLIM4 ADCK2 BRD8 SPSB3 TMPO TMEM63B CNOT1 FTSJ3 PLXNB2 HYI XRCC6 STAU1 KMT2B BCL9L SLC2A1 ATP5F1B CCAR1 ARFIP2 LRP1 SYNGAP1 NHSL1 SLC1A5 GRINA CCN1 ANAPC11 EIF5A AIFM1 PDHA1 SH3BP4 OTUD5 SERINC1 SLC61A1 YTHDF2 ZC3H15 PABPC1 SNX17 EIF4A2 RETREG2 GTF3C2 CDC5L HSD17B4 UBXN6 WDR17 RARS1 BCL2L1 MIDN HPCAL1 ACTN4 EHD4 MBOAT7 PKP3 GYS1 POLR2M TRPS1 APH1A CBS MCM3 ASS1 MRPL2 ZNF524 TRIP4 PGAM1 IMPDH2 TCEA2 RHPN1 TOPORS SAFB2 ABCE1 HNRNPH3 ACADM YIF1A GLYR1 SLC20A1 FNDC3A ERP29 ALB COPS7A SF3A1 RBM42 RGS2 NPNT LAPTM4A RECQL4 GSPT1 HDAC10 CTCF BAG6 FBXO48 MTA2 LONP1 TP53I13 MARCHF2 SLC25A29 PTK7 CD81 MYO1C PINK1 GBA2 CDC16 ARIH2 NXPH4 CLPP FOXA1 CCDC28B UBTF SPPL2B POGZ FASTK PGAM2 RUNDC3A STXBP2 DAZAP2 FAM89B FUCA1 TRMT6 CHCHD2 HECTD1 MED30 NUP93 SKI KRT18 CCT8 SARAF GALNT18 PPM1A ATPAF1 ANXA1 RNF126 CCND3 MCM2 CTSA CHD8 INTS8 PPP1CA SLC25A4 TMEM131L HINT2 ANKRD13B DDB1 PLK2 PAIP2 CTDSP1 PES1 PPIG KDM6B IGFBP2 SELENOO INPPL1 FOS AEBP2 HNRNPU TCP11L2 ACIN1 PCBD1 CHD3 INPP5J SON STK39 NCAPD2 NUMA1 UBE2M STAG2 EEF2 AUP1 EMC9 SYNGR2 CBFB ZBTB10 IGSF9 PIEZO1 RSPRY1 FITM2 RTKN GRAMD1A CCT3 EIF3G LZTS2 NEMF UNC93B1 HDLBP AKAP9 SRPRA TRAK1 SCRIB NFE2L1 JUP ENDOG RHOT2 MRPS18B VARS2 CHI3L1 MYH14 SLC29A1 ZMIZ2 REXO2 SLTM TSPYL2 DONSON SPNS2 CNP EMG1 CCDC34 FBN1 SCAF1 GTPBP8 RNASEH2A ATG101 ATP6V1B1 TMEM179B TIMM10B IRS2 VPS16 CRIP1 ANXA11 MEN1 TMED9 ST7 RANBP2 SETD2 MRPL17 CLPTM1 RABAC1 KHDC4 ZNF789 MRPS26 TRMT10C CYC1 CACTIN KANSL1L ERBB2 TMEM145 MPST PSMB7 MGAT4B KIF22 CAV1 ZC3H14 SMIM30 B2M SPTBN4 GALNT1 ARHGAP8 RFC1 COPE RRS1 RBM8A MYH9 AHCYL1 NCKAP1 LMNB2 MSL1 HNRNPH2 U2AF2 DARS1 TNKS2 PHLDA1 NUCKS1 TMEM54 SCPEP1 THOP1 SAV1 PTEN CYP46A1 RPS9 EIF3B BOLA3 ZNF503 MAP1B PRMT6 PKN3 CEP170B FHL1 FAM229B TNNT1 COASY NGDN POLR2G IP6K1 NSFL1C GGA1 ABCC1 BPTF ATP6V0D1 ATP5F1A RGL2 SUPT20H DPP7 PNKD PKN1 GHITM YTHDF3 UQCC5 DAXX CA11 NCOR1 TBCC MRPL24 OAZ2 ITGB1 WNT5B CDKN3 PLA2G3 FBH1 SEMA6A ZBTB8B ENO2 IRF2BP2 FBLL1 UBA2 ACTBL2 SEH1L KARS1 VPS35 NTN1 SH3GL1 MIEN1 ZWINT SACK1C BSPRY NQO1 DDX3X DHCR7 RAMP1 SOD1 WWP2 MRPL51 COL17A1 ATP9A EIF4A1 VGF ARL3 ACVRL1 SELENOW MMP2 INTS13 IDH2 ATN1 GLRX3 CTBP1 ACTL6A TAF1 WBP1 HSP90B1 ARHGDIA PTGER1 PSMD2 PSMB6 RRBP1 SLC16A3 SERPINH1 RPS16 OSER1 KLHL24 EID1 SRSF6 USP54 PPM1B ELF1 DDX39B MBD6 UNC13B TMEM259 ANKHD1 FBL NFAT5 NFIX PRKACA RBBP6 PKM EIF5 PRPF39 GCC2 ANP32E PA2G4 WDR53 COPS5 VARS1 GPRC5C ETFRF1 MAGEF1 KLHL21 AHNAK XBP1 SETD5 TPI1 PTDSS1 HNRNPD HNRNPF YWHAB SRF RBM39 KTN1 ALKBH2 ATF4 IL1RAP APEH FH VCP HSP90AA1 DDX39A KDM6A MACROH2A1 COPB1 FKBP4 ETFA WDR36 CRLS1 DUSP6 CYCS ST6GALNAC6 KIAA2013 H3-3B ZNF395 MATR3 PEX2 FMC1 CHRNE CKS1B CELSR2 OSBP EIF3D NDUFS5 SLC25A6 PLAC8L1 GPATCH1 ZMIZ1 DSTN SREBF2 TUFM COPB2 MSH5 NR2C1 EIF4G1 ATP1A1 ZFP36L2 PTPRF CCAR2 RNF6 CMAS COXFA4L2 PAK4 ZBTB4 ESRP2 LEMD2 CCN4 ZNF777 ANKRD53 NCSTN ASNS MRPL49 PRDX6 TMED10 RPS19BP1 STEAP1 BLTP2 CNOT6 TSC2 PEX14 GPAA1 SYMPK FANCI NOB1 EML3 FNDC3B HOOK2 CHMP2A RBM6 VIM ZMPSTE24 KMT5A KMT2E SPINT1 RNF114 ELF5 ARHGEF1 STOML2 ATP6V1A FAAH SHMT2 TSPO RAD51C PMM1 RPS18 TPX2 PSME3IP1 OGT EIF4G2 EIF2B5 GNAS CALR MRFAP1 FN1 MYO7A CUEDC2 HNRNPUL2 HCFC1 BGN PPP1R14B NDUFB4 BOLA2B LIMK2 DERA PMS1 TMEM208 BRD2 UMPS SNX1 KCNN4 SH3BGRL MAST1 GDI1 PACSIN1 CNNM2 PAPSS1 EZH2 POMGNT1 SPATA20 ANAPC5 RNFT1 ARF1 TCEAL9 DNAJB1 NFX1 PLD3 DALRD3 MRPL32 EXT2 DHPS DEDD SUCLA2 KIF5B MAP1LC3A CLU NOP56 SPRED1 PNPLA8 ZNF638 ZDHHC24 UBE2T SELENBP1 OGFRL1 PHKG2 SORBS2 MAP2K7 TMX2 EEFSEC RHBDF1 PNRC1 PCNA CLIP2 GANAB TOB1 RHBDD2 DYNC1H1 CDKN1B TBC1D20 UBE3C PIM3 RPN2 CEBPD NDUFS1 UBA1 PITPNA ABHD4 SLC3A2 RNF7 PYGB NDUFA9 SLC33A2 CCND1 PAPOLA ELK1 LTBR CTTN HNRNPR PEG10 LTBP4 GNL1 COMMD3 AKAP8L PUM1 CRIP2 MAPKAP1 ITGA6 FLII STX5 G6PD PPP1R16A HSPA4 MORC4 CPSF1 DYNLL1 RAB18 CXXC1 SCD PABPC4 GAS6 AIP EEF1A2 RBM25 OPA1 TMUB2 FLNA CLDN7 RCN1 MYH11 CPAP KLHDC7A PRPH P4HA2 COMTD1 H2AX CENPB XRN2 PRR14 CDIPT MRPL11 SPCS1 ARAP1 NUPR1 THOC2 TRAF4 TRIB1 CGGBP1 OXR1 DNMT1 DHX30 ERG28 DDX49 SLC25A37 CNOT10 MTA1 RAVER1 RPL36AL SUZ12 RNF5 ALKBH7 BTBD10 ALG3 PON2 SARS1 JUNB C1QTNF1 CAMK2N1 PSMC3IP MCM7 POP7 ATG4D CDC37 TFRC TGFBR2 ACAP3 SLC2A4RG NUMB SP1 OXA1L H1-10 UGDH TALDO1 ZNF593 SAT1 EPOR SELENOF RILPL1 RACK1 ADD2 YLPM1 HTRA2 FKBP10 IGFBP7 SMC3 STUB1 TACSTD2 CAPNS1 CYTIP GLUL ARID4B PAICS CCNL2 SRM SENP3 RNF216 DSP TCP1 TFAP2A KIAA0930 PACS1 VEZT SREBF1 MTIF2 GNAI3 LDB1 TRAPPC5 TIMP3 KLHDC3 ILDR1 PAPSS2 GSTO1 DHRS7 SMOX UQCR10 SACK1H RIN2 PRRC2C DLST UNC45A PPP1R15B STK26 MACF1 UQCRH CCNL1 CDK13 IDH1 WDR1 CHD4 CDH1 ALDH3A2 PYROXD2 BAHCC1 LENG8 BAZ1A CITED2 EEF1D API5 LRP10 CAPZA2 NEDD4 STARD10 ZFAND6 DDX42 BAX BAP1 SLC44A2 HNRNPUL1 ABHD5 MYC SMC4 ZNF622 CDS2 MBD2 IMMT ZBTB17 CGNL1 HSPA5 CHMP5 DDX17 DERL3 CBX4 KIFAP3 CTNNB1 SMC1A DVL1 GPATCH8 PFKL OR51A4 ISYNA1 ATP5F1E GOLPH3L RPS15A TLN1 RAB9A MTDH METTL3 APP LMAN2 MAST2 PLCB3 MINK1 TBX3 SMARCA4 SPTBN1 B4GALNT1 PLEKHF1 PUM2 PROS1 RRAGA ID2 SAFB DDX5 METTL1 WWC2 MTLN GMPS
Column: JVIM-39-e70056-s002.xlsx-Supplemental_Table_2-Gene

Genes (86): PFKL MIF KLHDC3 HNRNPM ERGIC3 HSPA5 HSPB1 CYB5D1 HNRNPA2B1 TMEM259 VCP BTBD2 HCRTR2 KRT8 COPS6 THRA SMARCC2 ATP6V0B TSC22D1 CSNK1E SRPRA CTNNB1 TUBB6 CCAR2 TUBB4B PHB2 RHOC EIF4A2 HMGB2 PSME2 DDX3X SNF8 HDAC5 STUB1 HNRNPU PLEKHH3 CLDN7 UBTF ATF4 DERL3 SYNCRIP PTPMT1 NAA38 TRIR TMEM63B EIF4G1 EEF1A2 DDX5 SF3B1 CNBP PTPRF GNAS EIF4A1 SNRNP70 IDH2 CRIP1 TKT TRIM28 RETREG2 RPL13A MORF4L2 DRAP1 PRDX2 PSENEN RNASEK CNPY2 EIF4G2 CFAP73 USP5 LMNA PPP1CA WBP1 DUS1L DDX54 PA2G4 INO80E SRM UBA1 CSK EEF2 MTA1 PSMC4 CHERP RPS16 MRPL53 PSMD2
Column: JVIM-39-e70056-s002.xlsx-Supplemental_Table_3-Gene

Paper: PMC11912018
